Paper: PMC9077142
Gene lists read by software from the paper's tables and supplementary files (Rummagene). Names were converted to human gene symbols, whatever the organism studied; row order is not kept.

Column: JEV2-11-e12218-s003.xlsx-Sheet1-143_Genes_that_both_existed_in_M2_sEVs_vs_M2-NC_Up_group_and_M2_sEVs-NT5EKO_vs_M2_sEVs_Down_group
Caption: differentially expressed genes were found to be involved in macrophage regulation by sEVsCD73 (Table **S5**)  Supporting Information  Click here for additional data file
Genes (140): ABCB1, ADAMTS8, ADGRG1, ALCAM, ATP1B4, ATP2B2, BHLHE41, BIRC3, CACNA1E, CALCOCO1, CARNS1, CAV1, CCL20, CCL7, CCL8, CD274, CD44, CD52, CDH2, CDH22, CDH23, CFLAR, CHIT1, CNKSR3, COL4A1, COL4A2, COL7A1, CTSW, CXADR, CXCL3, CXCR5, CYP19A1, CYP27B1, DIRAS2, DUSP5, DUSP6, EBF1, ECRG4, EGR1, EHF, ERG, FBXO32, FRMD4A, GAL, GLDN, HECTD2, HS3ST3B1, IER3, IL10, IL1B, IL1R1, IL1RN, IL33, IL6, IL7R, INHBA, IQGAP2, ITGA6, ITGB3, ITGB7, KALRN, KCNA2, LIF, LMO4, LOC107984203, LPL, LRRC8A, LY96, MAMLD1, MATK, MMP7, MREG, MROH9, MYEOV, MYLK, MYO10, MYO1B, NAF1, NANOS1, NDRG2, NES, NPR1, NRG1, NT5E, OCSTAMP, OTUD7B, PAQR5, PCDH11Y, PHLDA1, PHLDB1, PLCL1, PMEPA1, PPARGC1B, PPM1H, RAB11FIP4, RASGEF1B, RASGRP1, RCAN2, RGS14, RRAD, S1PR3, SARDH, SEC14L2, SEMA3C, SIM1, SLC13A3, SLC16A2, SLC1A3, SLC28A3, SLC29A3, SLC30A3, SLC39A14, SLC41A2, SLC4A7, SLC4A8, SLC5A3, SLC7A2, SNCB, SOX4, SPRED3, SRSF12, SSBP3, STAC2, STRA6, STUM, SYP, SYT12, TBX3, TFPI2, TGFB3, TNFRSF12A, TNIK, TRAF1, UCN2, UGDH, VEGFC, WNT5A, WNT5B, ZBTB7C, ZNF804A
